Paper: PMC8794468
Source: Rummagene, which extracts columns of genes from supplementary tables. Genes are given as human symbols even where the study used another organism, and not in the table's order.

Column: elife-69078-fig5-data3.csv--Figure_5-Source_Data_3
Caption: canonical pathways and IPA upstream regulators are available in Figure 5—source data 2 and **Figure 5—source data 3**  List of IPA upstream regulators with mapped E18.5 fetal cardiac genes confidently regulated by maternal obesity (Figure 5C)
Genes (610): ABCA1, ABI1, ACACA, ACACB, ACE2, ACKR3, ACLY, ACOX1, ACP3, ACSL3, ACSS2, ADAM12, ADAMTS12, ADIPOQ, ADRA1A, ADRA1B, ADRA1D, AGPAT2, AGT, AHR, AKT1, ALDH1A1, ALDH1A2, ALG10, ALG5, ALG6, ALG8, AMOT, AMOTL1, AMOTL2, ANGPTL3, ANGPTL4, ANGPTL8, APOB, APOE, APP, AR, ARNT, ATF1, ATF4, ATF6, ATG7, ATM, ATN1, ATOH1, ATP1A1, ATP2A2, ATP7B, ATXN7, B4GALNT2, BARX2, BATF2, BCAP31, BDNF, BHLHA15, BMAL1, BOK, BORCS8-MEF2B, BRD2, BRD4, BRD7, BTC, BTG1, C1QL1, C2CD5, CAMKK2, CASP1, CASZ1, CCDC3, CCN2, CCN5, CCNC, CCND1, CD28, CD38, CD44, CDC20, CDC42, CDK19, CDK4, CDKN1B, CDON, CDX1, CDX2, CEBPA, CEBPB, CEBPD, CFL1, CFTR, CHCHD5, CHMP3, CHRM1, CHUK, CIDEC, CKAP4, CLDN7, CLOCK, CLTA, CLTB, CMIP, CNDP2, CNPY2, COL18A1, COL4A3, COL6A1, COLQ, COMMD1, CREB1, CREB5, CREBBP, CREBZF, CREM, CRHBP, CSF1, CSF3, CST5, CTNNB1, CTNNBIP1, CTSG, CYB5R4, CYP19A1, CYP27A1, CYP51A1, CYP7A1, DDOST, DGAT1, DGAT2, DICER1, DIO2, DLL3, DLL4, DLST, DNMT3A, DOK3, DRD2, DSCAM, DUSP2, E2F5, EDN1, EFNA1, EFNA2, EFNA3, EFNA4, EFNA5, EGF, EGFR, EGR2, EHHADH, EIF4E, EIF4G2, ELOVL2, ELOVL5, EMP2, ENG, EP300, EPAS1, EPCAM, EPHB4, EPO, ERBB2, ERBB3, ERBB4, ERG, ERN1, ESR1, ESR2, ESRRA, ETV5, F10, F2, F2R, F3, FA2H, FABP2, FANK1, FAS, FASN, FBN1, FBXL5, FBXW7, FDFT1, FDX2, FDXR, FGF1, FGF10, FGF19, FGF2, FGF21, FGF4, FGF7, FGFR4, FMO3, FN1, FOS, FOXA2, FOXM1, FOXO1, FOXO3, FOXO4, FRAT1, FRS2, FSHB, FTL, FTMT, FUT8, FZD8, G6PD, GATA1, GATA4, GBP1, GCG, GCK, GCLC, GDF9, GH1, GHRL, GIT1, GLI1, GLRX3, GLUD1, GNA11, GNA14, GNA15, GNAQ, GNRH1, GPC3, GPER1, GPR87, GRP, GUSB, GYPA, GYS2, HAND1, HDAC4, HDAC5, HFE, HGF, HIF1A, HIF1AN, HINT1, HIPK2, HMGA1, HMGCR, HNRNPDL, HNRNPK, HOXA10, HOXA4, HRAS, HRH3, HSD11B1, HSD17B13, HSD17B4, HSF1, HSPA5, HSPBP1, HTT, IAPP, IARS1, ID1, IFNAR1, IFNG, IFRD1, IFT88, IGF1, IGF1R, IGF2, IKBKB, IKBKG, IL13, IL15, IL17A, IL17RC, IL1A, IL1B, IL2, IL3, IL33, IL4, IL5, IL6, IL6ST, INHA, INS, INSIG1, INSIG2, INSR, IPMK, IPO5, IPO9, ITCH, ITGA5, JAG1, JUN, KAT2A, KCNAB2, KCNE3, KDM1A, KDM3A, KDM3B, KDM5B, KDM8, KIF3A, KIT, KITLG, KLF1, KLF11, KLF15, KLF2, KLF5, KLHL2, KLHL40, KMT2A, KRAS, KRT3, LAMTOR1, LCAT, LDLR, LEP, LGALS1, LGALS3, LIF, LIFR, LILRB1, LIPE, LLGL2, LMNA, LMNB1, LONP1, LPIN1, LRPAP1, LSM10, LSP1, LSS, MAF, MAP1B, MAP2K1, MAP3K3, MAP3K5, MAP4K4, MAPK1, MAPK14, MAPK15, MAPK7, MAPK9, MAPT, MARCHF2, MARK4, MASTL, MBTPS1, MDC1, MECP2, MED13, MEF2D, MFSD2A, MGAT3, MGAT4C, MKNK1, MLH1, MLX, MLXIPL, MOB4, MOGS, MPZ, MRTFA, MRTFB, MTCH2, MTM1, MTOR, MYB, MYBL2, MYC, MYL2, MYLIP, NBN, NCOA2, NCOA4, NCOR1, NEB, NEUROG3, NFAT5, NFIL3, NFKBIA, NFYA, NGF, NGFR, NKX2-3, NKX2-5, NMB, NONO, NPC1, NPPB, NR0B2, NR1D1, NR1H2, NR1H3, NR1H4, NR1I2, NR1I3, NR3C1, NR4A1, NR5A2, NRBP2, NRG1, NRG2, NRG4, NRIP1, NSUN6, NUBP1, NUMB, NUPR1, OBP2B, OGA, OMA1, ONECUT1, OSM, OSMR, OTP, OXT, PACS1, PARD6A, PAX7, PCBP2, PCYT2, PDCD5, PDE8A, PDX1, PEBP1, PEX5L, PGR, PHLDA1, PIAS1, PIGT, PISD, PLAGL2, PLIN1, PML, PNPLA2, POMC, POR, POSTN, POU5F2, PPARA, PPARD, PPARG, PPARGC1A, PPARGC1B, PPP3R1, PRAG1, PRKAG3, PRKCA, PRKCD, PRKCI, PRKCZ, PRL, PROX1, PRR7, PSMB11, PSME3, PTEN, PTGER2, PTGES, PTH, PTK2, PTX3, RAB11FIP3, RAB9A, RAC1, RAF1, RANBP9, RB1, RBPJ, REG3G, RELA, RET, RETN, RGCC, RHO, RHOJ, RILP, RING1, RIPK2, RNF139, RNF7, ROR1, RORA, RORC, RPTOR, RUNX3, RXRA, RXRG, S100A2, S100A9, SART1, SATB1, SCAP, SCARB1, SCD, SERPINA3, SETD2, SFRP1, SH3TC2, SIAH2, SIM1, SIRT1, SIRT2, SIRT3, SIRT6, SKIL, SLC22A1, SLC22A2, SLC25A10, SLC39A14, SLC3A2, SLC9A9, SMAD3, SMAD7, SMARCA4, SMARCB1, SMURF2, SOCS3, SOST, SOX2, SOX4, SP1, SPDEF, SPHK1, SPRED1, SPRED2, SPZ1, SREBF1, SREBF2, SRF, SSRP1, STAT3, STAT5A, STAT5B, STAT6, STK11, STK26, STRAP, STS, SUPT16H, TAF4, TAF4B, TARBP2, TBX20, TCF3, TCF4, TCF7L2, TCOF1, TEAD1, TEAD2, TEAD3, TEAD4, TFAM, TFE3, TFRC, TG, TGFB1, TGFB2, TGFB3, TGFBR1, THRA, THRB, THRSP, TIAM1, TIMP1, TJP1, TJP2, TLR3, TNF, TOP2B, TP53, TP63, TRAF3IP2, TRAF7, TRIB1, TRIB3, TSC2, TUBB1, TWIST1, TXLNG, TXNIP, UCP1, UCP2, UGT2B15, UGT2B17, UPF2, UPP1, USF1, USF2, VANGL1, VANGL2, VCAN, VDR, VEGFA, VHL, VPS33B, WNT3A, WT1, YAP1, YOD1, YY1, ZAP70, ZBTB17, ZBTB7B, ZHX2, ZMPSTE24, ZNF217, ZUP1
